Paper: PMC8413713
Source: Rummagene, which extracts columns of genes from supplementary tables. Genes are given as human symbols even where the study used another organism, and not in the table's order.

Column: 12192_2021_Article_1228.nxml--New_name
Caption: proteins in various subcellular compartments, including in close proximity to membranes (Velazquez et al. **1**)  The presence of several HSP on the surface of various cellsHSPA1HSPA5HSPA6HSPA8HSPCHSPC4HSPC3HSPC2HSPDHSPBHSPB1HSPB5
Genes (7): HSP90AB1, HSPA6, HSPB1, PSMA7, HSPA5, HSPA8, CRYAB
